Gene lists read by software from the paper's tables and supplementary files (Rummagene). Names were converted to human gene symbols, whatever the organism studied; row order is not kept.

Genes (20): ALK APC AR ARID1A ATM ATR B2M BARD1 BCL2L11 BCOR BLM BRAF BRCA1 BRCA2 BRINP3 BRIP1 CARD11 CASP8 CBL CCND1
Column: Table1.docx-0-AKT1

Genes (20): CD274 CD74 CDH18 CDK4 CDK6 CDKN1A CDKN1B CDKN2A CHEK1 CHEK2 CREBBP CSMD3 CTNNB1 CYP2D6 DIS3 DNMT3A DPYD EGFR EMSY EP300
Column: Table1.docx-0-CCNE1

Genes (20): EPHA5 EPHA7 EPHB1 ERBB2 ERBB3 ERBB4 ESR1 FANCA FANCI FAT3 FBXW7 FGF19 FGF3 FGF4 FGFR1 FGFR2 FGFR3 FLT1 FLT3 FLT4
Column: Table1.docx-0-EPHA3

Genes (20): GATA3 GRIN2A H1-2 H3-5 H3C2 H3C8 HGF HRAS IDH1 IDH2 IGF2 IKZF1 IL7R INHBA JAK1 JAK2 KDM5A KDM6A KDR KEAP1
Column: Table1.docx-0-GATA2

Genes (20): KMT2D KRAS LRP1B MAP2K1 MAP3K13 MAX MCL1 MEN1 MET MLH1 MRE11 MSH2 MSH6 MTOR MUTYH MYC MYCN NAV3 NBN NF1
Column: Table1.docx-0-KIT

Genes (20): NOTCH1 NRAS NTRK1 NTRK2 NTRK3 PAK5 PALB2 PARP1 PDGFRA PDGFRB PIK3C2G PIK3C3 PIK3CA PIK3CG PIK3R1 PMS2 POLD1 POLE POM121L12 PRKN
Column: Table1.docx-0-NFE2L2

Genes (20): PRKDC PTEN PTPRD PTPRT RAD50 RAD51B RAD51C RAD51D RAD54L RAF1 RARA RB1 RBM10 RET RNF43 ROS1 RUNX1 SETD2 SMAD4 SMARCA4
Column: Table1.docx-0-PPP2R1A

Genes (20): SOX9 SPOP SPTA1 SRC STAG2 STK11 TBX3 TERT TGFBR2 TP53 TP63 TRIM58 TRPC5 U2AF1 UGT1A1 VEGFA VEGFB VEGFC VHL YES1
Column: Table1.docx-0-SOX2

Genes (6): HLA-A HLA-B HLA-C HLA-DPB1 HLA-DQB1 HLA-DRB1
Column: Table1.docx-4-HLA_locus

Paper: PMC13638396
